Source: Rummagene, which extracts columns of genes from supplementary tables. Genes are given as human symbols even where the study used another organism, and not in the table's order.

Genes (13): C12orf57 C2 C3 C4A C5 C6 C7 C9 CD1A CD2 CD4 CD6 SLC25A5
Column: EPI4-8-1622-s001.docx-3-Unnamed_0
Caption: lobe epilepsy, and presence or absence of an epileptogenic lesion on MRI (see Table **S1**)  Data S1  Click here for additional data file

Paper: PMC10690689
